Source: Rummagene, which extracts columns of genes from supplementary tables. Genes are given as human symbols even where the study used another organism, and not in the table's order.

Genes (6): FTO, TAS1R3, TAS2R38, TAS1R2, CD36, MC4R
Column: v1.xml-Table_1-Gene_Locus

Genes (10): TAS2R38, CD36, PPARG, LEP, MC4R, APOE, FADS1, FTO, TAS1R2, TCF7L2
Column: v1.xml-Table_3-Gene_Locus

Paper: PMC13764790
